Source: Rummagene, which extracts columns of genes from supplementary tables. Genes are given as human symbols even where the study used another organism, and not in the table's order.

Genes (5): ATP5PF, F2, F3, F5, F7
Column: foods-12-01680.nxml--Formulations
Caption: The sensory analyses of all formulated soups were conducted using a five-point hedonic scale (**Table 2**)  Sensory analyses of different soup formulations, F1–F7F1F2F3F4F5F6F7

Paper: PMC10138097
